Paper: PMC6319190
Gene lists read by software from the paper's tables and supplementary files (Rummagene). Names were converted to human gene symbols, whatever the organism studied; row order is not kept.

Column: main.nxml--Unnamed_0
Caption: significant. As a result, uCyr61 and uTFF3 were considered as diagnostic biomarkers for CRC (**Table 2**)  Urinary Protein Level in the Training CohortHC(Median (IQR))Cyr61TFF3IGFBP3ANGPLT2SERPINA1EFEMP2
Genes (5): EFEMP2 IGFBP3 SERPINA1 TCN1 TFF3
